Paper: PMC10967845
Source: Rummagene, which extracts columns of genes from supplementary tables. Genes are given as human symbols even where the study used another organism, and not in the table's order.

Column: biomedicines-12-00696.nxml-Table_2-Gene
Genes (28): IL6, KRT17, NOTCH1, PTEN, AURKA, PIK3CA, EREG, CDKN2A, TIMP2, GAPDH, WEE1, VIM, HIF1A, CDH1, CD44, EPS8L1, TP63, SLC26A6, EGF, TP53, KRT13, ALDH1A1, YAP1, TIMP1, EGFR, PITX1, KRT4, APIP
